Paper: PMC9100667
Source: Rummagene, which extracts columns of genes from supplementary tables. Genes are given as human symbols even where the study used another organism, and not in the table's order.

Column: Data_Sheet_1.docx-0-Antibody
Caption: solution (room temperature for 2 h). Next, the membranes were incubated with primary antibodies (**Supplementary Table 1**)  Click here for additional data file
Genes (5): GRIN2A, MAOA, GRIN2B, DDC, TPH2
